Paper: PMC12090569
Gene lists read by software from the paper's tables and supplementary files (Rummagene). Names were converted to human gene symbols, whatever the organism studied; row order is not kept.

Column: 40359_2025_Article_2834.nxml-Table_1-Code
Genes (14): ST14, ST18, ST13, DENND2B, SDCBP, ST7, CRYBG1, IL24, CD82, CDK2AP1, CADM1, RECK, MMP11, KLF6
